Paper: PMC13521551
Gene lists read by software from the paper's tables and supplementary files (Rummagene). Names were converted to human gene symbols, whatever the organism studied; row order is not kept.

Column: v1.xml-TABLE_3-Gene; DataSheet1.docx-0-Gene; DataSheet1.docx-1-Gene; DataSheet1.docx-2-Gene; DataSheet1.docx-3-Gene; and 3 more
Genes (6): GXYLT1, FOXO3, OR4C5, TTN, SIPA1L3, ERN1
